Gene lists read by software from the paper's tables and supplementary files (Rummagene). Names were converted to human gene symbols, whatever the organism studied; row order is not kept.

Genes (258): HSP90AA1, ZBTB20, GLI3, WFIKKN2, CRIM1, PAPLN, SDK2, SPAG9, SEMA4D, SYNJ2, LRP5, OR2V1, ARHGAP23, SERINC5, PTPRS, DAGLA, FST, CREM, EFCAB9, RUNX1, R3HDM2, MBD2, PICK1, FBXO40, SEPTIN4, LOXL4, MEF2C, ARSG, ENPP2, TENT4A, SLC37A1, CUEDC2, RUNX2, JPH4, COL1A1, BCAS3, PITPNM1, BCL6, SGMS1, KRT80, TIAM2, SYNPO, IP6K3, KIF6, EXTL3, AFF3, MRPS7, GAS2L3, COL8A1, ZNF76, DYNC1H1, MSI2, MAP4K4, HAGHL, BOP1, CTNNA1, ELK3, TRAF3IP2, CCDC88C, ARVCF, BRICD5, VPS53, NEU1, FARP1, NUDT3, HOMER1, SRSF1, FNDC3A, LRRTM2, RAI1, SIRT1, GNA13, SLC16A6, CENPX, CNNM2, CCDC80, ARHGAP31, TOM1L2, DLST, ZNF385C, ZNF622, PLEC, AGPAT3, SMUG1, DPYSL2, MIDEAS, DBN1, CKB, PNKD, SPRYD4, SYNE2, PPP2R2A, PRTN3, TMED10, FOXJ1, SV2C, COL18A1, CEP170B, CDK15, EPB41L4A, RNF217, MBNL2, TFEB, ARHGAP39, ROBO1, TCF4, GIGYF2, BAHCC1, SAV1, ZFR2, TSPAN15, RICTOR, ATG10, FANCC, XK, PHLDB2, FKBP5, AHI1, TUBB, ALCAM, GNB1L, FITM1, SCX, TET1, SPTB, CFAP54, MRAP, ADCK1, NUAK1, ARID5B, ZBTB7C, RARA, AOPEP, GSTO2, EAPP, CAMKK1, GRN, NFE2, NFIC, PTPRM, KLC1, SLC35A4, MRTFA, ARHGAP27, MRS2, GNG7, RNF41, ZNF532, ATP6V0A1, BECN1, FBXL15, CDC42EP3, ATRNL1, STK10, CXXC5, DLG4, CELF4, APBB3, SPIDR, TRIO, NEDD4L, NRP2, IKZF2, COL9A1, PPARGC1B, DDR1, IRF1, PPT2, PLEKHG3, SEC14L1, ZNF18, CCNYL1, TNK2, C2, HLF, MGAT4A, APOBEC2, MACROH2A1, APP, DOP1B, DAAM1, ATP5PO, TRPS1, CUEDC1, CABCOCO1, ZBTB12, PRR15L, NSUN2, SYNGR1, LRPPRC, LRRC45, HIF1A, NSMCE2, TMCC3, SLC44A4, TBC1D10A, RGL2, CABLES1, VEZF1, TIAM1, B4GALT6, SS18, IMPA2, SPTLC2, NRCAM, TJAP1, GPT, PLEKHJ1, NDST1, HDAC5, MSH5, ARMC2, CELA1, RARB, TAP2, ZMIZ1, ZNF366, GAL3ST1, RNF144A, SH3PXD2A, FYN, HOXC6, LBH, ANKS1A, POLR3B, DYM, RHOBTB1, KANK3, PDLIM2, PLCD3, SBNO2, SLC45A2, ZCCHC24, RPTOR, KSR1, PCCA, SMG6, STAT3, EPHA4, ATP2B1, IGF2BP2, MLST8, SACK1A, ITSN1, RTN4, PRPSAP1, ZNF516, TBC1D16, RAD51B, PCDH1, CD63, SEPTIN9, NID1, RBMS2, CRIP1, DNAH17, GPC6, TAMALIN
Column: 13046_2023_2628_MOESM6_ESM.xls-Sheet0-2000-2022_QIAGEN_All_rights_reserved
Caption: The analysis of the DNA methylation data, using the most variable **1**  Additional file 6: Supplementary Table 1. List of the 334 genes identified by 103 probes using the most variable 1% of probes differentially methylated between the tumors from mice treated with guadecitabine compared to those without guadecitabine

Paper: PMC10024396
